Paper: PMC8740468
Source: Rummagene, which extracts columns of genes from supplementary tables. Genes are given as human symbols even where the study used another organism, and not in the table's order.

Column: 12967_2021_3226_MOESM2_ESM.xls-Sheet1-Gene_name
Caption: E3 ubiquitin ligases can influence the cancer progression by regulating signal pathways [**2**]  Additional file 2: The co-expressed genes that were associated with PI3K-AKT pathway
Genes (16): AREG BCL2L1 CDKN1A CREB5 EPHA2 IFNAR2 IL4R IL6R ITGA2 ITGA9 ITGB1 ITGB4 MCL1 MET OSMR YWHAZ

Column: 12967_2021_3226_MOESM1_ESM.xls-Sheet1-Genes
Caption: can influence the cancer progression by regulating signal pathways [24, 25]. To explore how PELI**1**  Additional file 1: Genes derived from TCGA THCA databases, whose pearson correlation coefficient value with PELI1 are >0.5
Genes (258): ABL2 ACOT9 ACVR1 ADGRE2 ADGRF1 AHNAK AHR ALDH1A3 AMOT ANKLE2 ANXA2 AREG ARF6 ARHGAP44 ARID5B ASAP2 ATF3 AVPI1 AXL B3GNT5 B4GALT1 B4GALT5 BACH1 BAG3 BCL2L1 BCL3 BHLHE40 BTG3 C17orf107 CAV2 CD109 CD55 CDCP1 CDH6 CDKN1A CELF2 CFH CFI CFLAR CHST15 CLDN1 CLDN4 CLEC16A CLIC5 CMTM6 CNN3 COL8A2 CREB5 CSGALNACT2 CSNK1E CTTNBP2NL CX3CL1 CXCL16 CXCL2 CXCL8 CYSLTR2 DDX52 DLC1 DOCK7 DOCK9 DPY19L1 DRAM1 DST DUSP4 DUSP5 DUSP6 DUSP8 EHBP1L1 ELF3 ELF4 EMP1 EMP2 ENDOD1 EPHA2 EPHA4 ERI1 EVA1A F2RL1 FAM107B FAM131A FAXC FLNA FLVCR2 FOSL1 FOSL2 FOXQ1 FSTL3 FUCA1 GATA6 GLUD1 GPR161 GPRC5A GRAMD2B GRHL3 HBEGF HPSE HRH1 HSPH1 ICAM1 ICOSLG IFNAR2 IL13RA1 IL1R1 IL1RAP IL33R IL36R IL4R IL6R INAVA IQGAP1 ITGA2 ITGA9 ITGB1 ITGB4 ITPKC ITPRIPL2 JOSD1 KCNQ3 KDM6B KIAA1217 KLF16 KLF4 KLF5 KLF6 KRT15 KRT80 LDLR LIF LIG4 LMNA LMO7 LRATD2 MACC1 MAFF MAFK MAP3K5 MAP4K4 MAP7D1 MCL1 MCUB MDFIC MET MEX3C MGAT3 MGAT4C MICAL2 MIDN MPZL2 MPZL3 MXRA5 MYADM MYO6 NABP1 NAMPT NCOA7 NDEL1 NEDD9 NET1 NFIL3 NFKBID NOX4 NR4A2 NXN OGFRL1 OSGIN2 OSMR PDLIM1 PERP PGM2L1 PIGA PLAUR PLEKHG2 PLK3 PMAIP1 PON2 PPP4R1 PSTPIP2 PTGS2 PTP4A1 PTPRE PTPRK PTPRU RAB11FIP1 RAB31 RAI14 RAI2 RALGDS RAP2B RASGEF1B REL RGS2 RIPOR2 RND3 RNF125 RUNX1 S100A10 SCEL SDC4 SEC23A SEL1L3 SEPTIN11 SERPINB8 SGMS2 SIK1 SINHCAF SKIL SLC20A1 SLC27A6 SLC2A1 SLC2A14 SLC2A3 SLC4A7 SLC6A6 SMIM3 SMURF1 SOX4 SPOCK2 SPSB1 STBD1 STK17B STK38 STOM SVIL TACC1 TANC1 TBC1D9 TCIM TCP11L1 TEAD3 TENT5A TGIF1 THEMIS2 TMCC3 TMEM217 TMEM43 TMOD3 TMPRSS2 TMPRSS4 TNFAIP1 TNFRSF10A TNFRSF10B TNFRSF21 TNFSF15 TNFSF9 TRIM22 TTC39B UGCG VWA5A WEE1 XPR1 YBX3 YWHAZ ZC3H12A ZFP36L1 ZNF217 ZNF267 ZNF331 ZYX
